Paper: PMC11606085
Source: Rummagene, which extracts columns of genes from supplementary tables. Genes are given as human symbols even where the study used another organism, and not in the table's order.

Column: 13148_2024_1791_MOESM1_ESM.xlsx-Table_S5-Unnamed_3
Genes (10): MDC1 ARHGEF12 ATXN2 PRRT1 MCF2L HNRNPUL1 CNN3 FES MAD1L1 LIME1
